Paper: PMC4744134
Source: Rummagene, which extracts columns of genes from supplementary tables. Genes are given as human symbols even where the study used another organism, and not in the table's order.

Column: v1.xml-Table_2-Phenotype
Genes (6): SPHK1 IL10 CCL1 TNFSF14 CD80 IL6

Column: v1.xml-Table_2-Unnamed_2
Genes (6): CD86 IL10 TLR8 TLR1 CCL18 IL1B
